Paper: PMC9640629
Gene lists read by software from the paper's tables and supplementary files (Rummagene). Names were converted to human gene symbols, whatever the organism studied; row order is not kept.

Column: 42003_2022_4125_MOESM4_ESM.xlsx-Supplementary_Table_19-Unnamed_1
Caption: the genes in the goose that have evolved under positive selection. A total of **1**  Supplementary Data 1
Genes (1088): AARS1, AASS, ABCA10, ABCC10, ABCC3, ABCC5, ABCC6, ABCD4, ABHD17A, ABHD3, ABI3, ABR, ACAD8, ACAP3, ACSF2, ACSL3, ACTR1A, ADAM19, ADAMTS15, ADAMTS2, ADAMTS8, ADAP1, ADARB1, ADARB2, ADCYAP1R1, ADD1, ADD3, ADGRG6, ADGRG7, ADK, ADPRM, AFAP1L2, AFDN, AFF1, AFF4, AGPAT2, AGR2, AGRN, AHCTF1, AK5, AKR1A1, AKR1B10, ALS2, ALS2CL, AMER2, AMH, AMN, AMOT, ANAPC4, ANGPTL1, ANKFY1, ANKIB1, ANKLE2, ANKRD66, ANKZF1, ANO4, ANO6, ANOS1, ANXA10, ANXA4, AP2M1, APCDD1, APOB, APPBP2, APPL1, AQP1, AQP7, AQP8, ARC, ARHGAP22, ARHGAP27, ARHGAP31, ARHGAP6, ARHGEF12, ARHGEF18, ARID4B, ARIH2, ARL14, ARL15, ARL16, ARMC2, ARNT2, ARPC1A, ASH1L, ATG13, ATG4B, ATIC, ATP11B, ATP1B1, ATP6V0A4, ATP6V1C1, ATP6V1D, ATP6V1E1, ATXN7, AXIN2, B3GAT2, BANK1, BBOF1, BCL11B, BCS1L, BEND4, BEND7, BICDL1, BID, BLOC1S4, BMPR2, BOC, BRINP3, BRPF1, BRPF3, BTBD9, BTD, C1D, C1QB, C8A, C8B, CA12, CA7, CACTIN, CALCOCO2, CALD1, CAMKK1, CAPN10, CARS2, CASD1, CBFA2T2, CBLL1, CBX2, CBY2, CCDC148, CCDC78, CCN1, CCNT2, CD44, CD74, CD81, CD8A, CDC25A, CDC45, CDC50A, CDH22, CDH5, CDKL1, CDKL5, CDPF1, CDT1, CEMIP, CENPF, CENPO, CENPP, CEP131, CEP170B, CEP192, CEP55, CEP57, CEP63, CEP95, CERS6, CETP, CFAP57, CGA, CHD1L, CHGA, CHL1, CHRAC1, CHRNA4, CHRNA9, CHST9, CIAO2B, CISH, CKAP5, CLDN16, CLEC17A, CLEC18A, CLK3, CLMP, CLN6, CLRN3, CLVS1, CLYBL, CMC2, CNOT8, CNTN3, COG1, COL17A1, COMMD7, COQ4, CORO2B, COX15, CPT1A, CR1L, CRACDL, CRB2, CRIP2, CRISPLD1, CRK, CRLF2, CROT, CSF3R, CSK, CTDSPL2, CTH, CTSC, CTSE, CTTNBP2NL, CUBN, CUEDC1, CUL3, CXADR, CYP11A1, CYP4V2, DACT1, DBN1, DCBLD1, DCBLD2, DCUN1D3, DDX1, DDX18, DDX19B, DDX47, DDX49, DDX60, DENND3, DET1, DEUP1, DHTKD1, DHX37, DHX38, DIABLO, DIAPH3, DICER1, DISC1, DLL1, DMAP1, DNAAF11, DNAI3, DNAJA2, DNAJA3, DNAJC17, DNAJC9, DNASE1L3, DOCK11, DOLPP1, DONSON, DPEP1, DPP6, DPP8, DPP9, DRAXIN, DRC1, DRC10, DRC11L, DRC3, DRC7, DRP2, DSE, DTL, DUOX2, DYNC1H1, DYNC1LI2, DYNC2H1, DYNC2I2, DYRK2, DYRK3, E2F5, EAF1, EARS2, ECD, ECHDC2, ECM2, EEF2, EFTUD2, EGF, EGFL7, EHBP1, EIF2AK1, EIF2AK3, EIF3E, EIF3L, EIF4G2, ELAC2, ELF3, ELFN1, ELK3, ELP4, EMC3, EMC8, EML1, ENGASE, ENKD1, ENOPH1, ENTPD3, ENTPD6, ENTPD7, EOGT, EPB41, EPC2, EPHX1, EPHX4, EPN2, EPS15L1, EPX, ERCC5, ERH, ERI2, ERICH1, ERICH3, ESM1, ESRP1, ESRP2, ESRRB, ESYT2, ESYT3, ETS1, ETV7, EVC, EXOC8, EXOSC8, EXOSC9, EXT2, FADD, FAIM2, FAM110B, FAM114A2, FAM161A, FAM163B, FAM169A, FAM171B, FAM180A, FAM187A, FAM204A, FAM20B, FAM221A, FAM81B, FANCI, FARSB, FASTKD1, FBXL22, FBXL7, FBXO16, FBXO30, FBXO38, FBXO5, FBXW8, FCF1, FDXACB1, FEM1B, FGA, FGF14, FGF7, FGF8, FGFRL1, FILIP1, FKBP10, FKBP3, FLAD1, FLT3, FLT4, FN1, FOS, FOXK2, FOXN1, FOXN4, FOXRED2, FRK, FRMD7, FRRS1L, FRS2, FRYL, FTCD, GAB2, GABRA1, GALNT2, GALNT6, GALNT9, GALR3, GAR1, GASK1A, GASK1B, GBE1, GCM1, GDAP1, GDF9, GEMIN8, GFAP, GGCT, GGNBP2, GHITM, GJA3, GJA5, GLA, GLI2, GLT1D1, GMDS, GMNC, GNAT3, GNB5, GNPAT, GNRH1, GP2, GPAT2, GPATCH11, GPATCH3, GPATCH8, GPC3, GPER1, GPLD1, GPR137B, GPR143, GPR15, GPR153, GPR156, GRAMD1C, GRAP, GRB10, GREB1, GRHL2, GRIK1, GRIN2B, GRIN3B, GRIP2, GRPEL1, GSPT1, GSTK1, GTF2H3, GTF2IRD1, GTF3C2, HAO2, HCK, HDAC10, HDLBP, HEPH, HERPUD2, HHATL, HID1, HIP1, HM13, HNRNPA2B1, HOXD4, HRH2, HTRA3, IAPP, IFT122, IFT81, IGDCC3, IGSF9, IKBKB, IKBKE, IL12B, IL17RD, IL20RB, IL22, IL2RG, IL33R, IMMP1L, INO80, INPP4B, INPP5F, INSR, INTS1, INTS11, INTS14, IQCB1, IQSEC3, ISCA2, ISM2, IST1, ITGA11, ITGB3, ITPK1, JAKMIP3, JCAD, JMJD4, JMJD7, KAT6B, KBTBD4, KCNH4, KCNH7, KCNJ16, KCNK12, KCTD19, KIAA1549L, KIF12, KIF9, KIFC3, KLF10, KLHDC2, KLHDC4, KLHL30, KLHL6, KLHL7, KLKB1, KPNA6, KRR1, KRTCAP3, L2HGDH, LAMA4, LAMP1, LCAT, LDHA, LEPROTL1, LGR5, LHX8, LIAS, LIN28B, LIPT1, LMCD1, LMOD2, LONP1, LOXL1, LRCH3, LRFN5, LRIT1, LRP2BP, LRP4, LRP6, LRP8, LRRC41, LRRN1, LRRN2, LSM6, LSMEM1, LYRM1, LZTS2, MACROH2A2, MAEA, MAFB, MAGI1, MAGI2, MAL, MAL2, MAN2C1, MAP3K4, MAP3K8, MAP4K5, MAPK9, MAPKAP1, MARCHF5, MARK1, MATN3, MB21D2, MBOAT1, MCM10, MCM2, MCM8, MCMBP, MCMDC2, MCOLN3, MCRS1, MCTS1, MECR, MEGF11, MEIOB, MELTF, MEP1B, METTL14, METTL15, METTL5, MFAP3L, MFSD12, MGAT4B, MGRN1, MIER2, MIGA2, MINAR1, MINDY1, MKKS, MLC1, MLPH, MLXIPL, MMAB, MMADHC, MMP13, MMP28, MMUT, MNAT1, MOCOS, MPC1, MPHOSPH10, MPP1, MRPL28, MRPL37, MRPL44, MRPL58, MRPS5, MSX2, MTARC2, MTG2, MTHFD1, MTHFR, MTTP, MUC5B, MVK, MVP, MYCL, MYO1B, MYOM3, NAP1L1, NAPEPLD, NAT10, NAV3, NBEAL1, NCAM2, NCAPD3, NCEH1, NCF1, NCLN, NDFIP1, NDUFA10, NDUFAF6, NDUFB5, NDUFB6, NDUFB9, NEK1, NEK10, NFASC, NFRKB, NIPAL2, NIT2, NME5, NME8, NMRAL1, NOC3L, NOMO2, NOP14, NOX1, NOX3, NOX4, NPC2, NPHP4, NPL, NPY5R, NR2C2AP, NR4A3, NRG2, NRN1L, NRP2, NRROS, NSL1, NSMCE1, NSUN4, NT5DC2, NT5E, NTN1, NTN4, NTRK2, NUBP1, NUP107, NUP133, NUP160, NUP188, NUP62, NUP93, OARD1, OC90, ODF2L, OGFRL1, OMD, OPHN1, OPTN, OSBPL1A, OSBPL3, OTOP2, OTUD7A, OVOL2, P4HB, PABPC1, PACSIN1, PALM, PAN2, PAN3, PANX2, PBLD, PBRM1, PCDH20, PCNT, PCSK9, PCTP, PCYOX1, PDAP1, PDE1A, PDE6B, PDE8B, PDLIM5, PEX6, PEX7, PGAP6, PGM2, PHF21B, PI4KA, PIGA, PIGX, PIK3R5, PIK3R6, PIP5K1C, PITRM1, PITX1, PLA2G12B, PLCD1, PLCG2, PLEKHA2, PLEKHD1, PLEKHO1, PLK1, PLPPR1, PLTP, PLXNB2, PM20D1, PMP22, PNLDC1, PNPT1, POF1B, POLK, POLN, POLR1C, POR, PPFIA1, PPIG, PPM1G, PPM1J, PPM1L, PPM1M, PPP1R16B, PPP1R26, PPP1R3B, PPP1R3C, PPP4R1, PPP4R4, PPP6R3, PRCC, PRDM5, PRG4, PRKD3, PROM2, PROSER2, PROX2, PRPF3, PRPF4, PRRG3, PRRG4, PRSS57, PSMC6, PSMF1, PTGFR, PTPA, PTPN7, PTPRA, PTPRQ, PTX3, PUM1, PURG, PUS1, PUS7, PUSL1, QPCT, QRFPR, QRSL1, QSOX1, RAB14, RAB24, RAB35, RAB3GAP1, RABGEF1, RAD51AP1, RAD51D, RAD54L2, RAG1, RALGAPB, RAPGEF3, RASA3, RASD2, RASGEF1C, RAVER2, RBM33, RBM48, RCAN3, RCC1L, RCN2, RECK, RELL1, REPS2, RETREG3, RETSAT, RFC3, RFLNB, RFWD3, RFX6, RFXANK, RGL1, RGS14, RGS16, RHD, RHPN1, RIMBP2, RIOK3, RNF145, RNF150, RNF151, RNF169, RNF43, RNF44, ROGDI, ROR1, ROS1, RPF1, RPL13, RPL27, RPL3, RPL36, RPL39, RPL8, RPP25, RPP38, RPTOR, RPUSD1, RRP9, RS1, RSPH1, RUFY1, RUNDC1, RWDD4, S100B, SACK1G, SAMD8, SAXO2, SAXO6, SBK1, SCAF8, SCAMP2, SCARB1, SCFD1, SCFD2, SCMH1, SCN4B, SDF4, SDR16C5, SEC16B, SEL1L3, SEMA3A, SEMA5B, SENP7, SERPINC1, SERPINI1, SETD7, SF3B3, SFR1, SGCD, SGPL1, SGSM3, SH3KBP1, SH3PXD2A, SHF, SHPK, SHQ1, SIAH3, SIN3A, SIRT3, SIRT4, SLBP, SLC10A4, SLC12A1, SLC12A9, SLC13A4, SLC16A12, SLC18A1, SLC18B1, SLC1A2, SLC20A1, SLC20A2, SLC22A23, SLC25A19, SLC26A8, SLC26A9, SLC27A4, SLC28A1, SLC28A3, SLC35B1, SLC35F4, SLC37A3, SLC39A12, SLC43A3, SLC46A3, SLC5A10, SLC68A1, SLC6A12, SLC6A5, SLC6A6, SLC75A1, SLC7A13, SLC7A4, SLX4, SMG1, SMOC1, SMPD3, SMPDL3A, SMYD5, SNAP91, SNRNP48, SNRPC, SNX27, SNX4, SORCS2, SOX7, SOX9, SPECC1L, SPIRE1, SPNS2, SPP2, SPPL2B, SQLE, SQSTM1, SRBD1, SRD5A1, SRI, SRPX2, SSU72, SSX2IP, ST18, ST3GAL1, ST6GALNAC3, ST7L, ST8SIA2, ST8SIA5, STC1, STK17A, STOML3, STRA6, STRADA, STRADB, SUCLA2, SULT1C2, SUPV3L1, SURF6, SUV39H2, SWT1, SYDE2, SYNJ2, SYNPO2, SYT12, TAF1A, TAF5L, TARDBP, TAT, TBC1D16, TBC1D24, TBC1D31, TBC1D5, TBC1D9, TBCD, TBL1XR1, TBX18, TCF25, TCP1, TDRD1, TEC, TECTB, TEKT3, TEKT5, TEX10, TEX30, TFAM, TFCP2L1, TFDP1, TG, TGFBR2, TIE1, TIMMDC1, TIPARP, TIPIN, TJAP1, TJP2, TK1, TLR7, TM2D1, TMC6, TMEM120B, TMEM184A, TMEM220, TMEM60, TMEM94, TMF1, TNFAIP6, TNFSF8, TNIP1, TNNI3K, TNRC6A, TOR3A, TP63, TPD52L1, TPD52L2, TPP2, TPRKB, TPX2, TRAPPC2, TRAPPC2L, TRAPPC9, TRIM67, TRIP4, TRPM8, TRPV1, TSEN54, TSNAXIP1, TSPO, TTC39A, TTF2, TTI2, TTLL7, TUBGCP2, TXNDC16, U2AF1, UBA3, UBAP1L, UBE3C, UBR5, UCP3, UFD1, UGT2A1, UPK3A, UQCRB, UQCRC2, UROC1, USH1G, USP13, USP15, USP28, USP30, USP37, USP9X, UST, UTP20, UTP6, UTS2B, UVRAG, VCPIP1, VEZT, VIPAS39, VIPR1, VIRMA, VIT, VPS26A, VPS26B, VPS36, VPS8, VPS9D1, VSTM2A, VTN, VWF, WBP11, WDFY2, WDR37, WDR4, WDR44, WDR45B, WDR47, WDR59, WFDC1, WFIKKN2, WNT11, WNT2B, WWC1, WWC3, XCL1, XCR1, XPNPEP1, XPO5, XRCC4, XYLB, YIPF1, ZBTB14, ZBTB20, ZC3HAV1, ZDHHC17, ZDHHC22, ZEB1, ZFAND4, ZFC3H1, ZMIZ1, ZMYM3, ZMYND10, ZNF319, ZNF385B, ZNF518A, ZNF592, ZNF830, ZNFX1, ZSWIM7, ZW10, ZWILCH
